Paper: PMC12665555
Source: Rummagene, which extracts columns of genes from supplementary tables. Genes are given as human symbols even where the study used another organism, and not in the table's order.

Column: Table7.xlsx-NEU5AC_vs_WT_DEPs-Accession
Genes (102): GALNT10 UAP1 VPS37B HMGA1 ATP11B F3 PRRC1 ANP32B MRPL46 MROH1 TCIRG1 MDH1 SLC6A6 HERC6 TLK1 IFIT3 CCP110 DDX60 AGFG1 UBQLN1 TMED7 CENPE IFIT1 SNRNP35 MYO1E CDV3 HEBP2 PLK1 NLN HIBADH MKRN1 PTER SMS TNFRSF21 CYP51A1 TUFT1 AKR1A1 TEX10 MAD2L2 TRIT1 TSR1 RDH14 HMGN1 GNAI2 SPTY2D1 PHETA1 THAP12 EMC9 TBC1D17 MYL6 OASL DROSHA RRAD TBC1D13 GBP4 MRPL19 GTPBP8 SPRYD4 MRPL55 HRAS RABGAP1L PLEK2 TCF12 ARMC10 SPRR4 NAF1 IFIT2 AGTRAP CCNB1 FKBP3 GOLIM4 GNAI3 RAVER1 KAT8 CDK5RAP2 BASP1 MCUR1 CLN3 USP39 MECP2 BCAP29 DBN1 TBC1D10A TSC22D2 APCDD1L PLIN3 RPL37 TMOD3 CDC20 DCBLD2 CENPF CD2AP TMX4 NUBPL SMTN SARS2 SKIC3 CD55 ETV6 HERC5 RPL18 TNK1
